Paper: PMC4880813
Gene lists read by software from the paper's tables and supplementary files (Rummagene). Names were converted to human gene symbols, whatever the organism studied; row order is not kept.

Column: 40661_2015_Article_18.nxml--Unnamed_0
Caption: of available tumor specimens in a Clinical Laboratory Improvement Amendments-certified molecular diagnostic laboratory. Table **3**  Summary of molecular aberrations per tumor typePIK3CAPTENKRASNRASEGFRBRAFC-METTP53C-KIT
Genes (7): BRAF, KRAS, PIK3CA, NRAS, TP53, PTEN, EGFR
